Paper: PMC10921005
Gene lists read by software from the paper's tables and supplementary files (Rummagene). Names were converted to human gene symbols, whatever the organism studied; row order is not kept.

Column: CAS-115-989-s005.xlsx-Total_DEG-Supplementary_Table_3_Differentially_expressed_genes_for_tumor_cells_between_the_pre-_and_post-treatment_groups
Genes (50): APOE, BNIP3, C19orf33, C3, C6orf15, CCN2, CCNO, CLU, CRYAB, CTHRC1, DBI, DDIT4, DUSP1, FN1, FSCN1, GADD45B, GAGE2A, GPR160, GSTM3, HMGA1, HP, IGF2, IGFBP5, IGFBP7, KRT17, LAMA3, LYPD1, MFGE8, MMP7, MT1F, MT1G, MT1H, NNMT, PAGE2, PTGDS, RARRES1, RGCC, S100A1, S100A10, S100A4, SERPINA1, SERPINE2, SLURP2, SPARC, TFF3, TSC22D1, TUBA1A, UPK3B, UQCRH, VIM

Column: CAS-115-989-s005.xlsx-Pair_DEG-DEGs_between_T110_and_T92_tumor_cells
Genes (50): ATF3, C6orf15, CAPS, CCN2, CD74, CHI3L1, CLU, CRYAB, CXCL1, CXCL2, CXCL3, DNAJB1, FABP5, FOSB, GADD45B, GDF15, HLA-DRA, HLA-DRB1, HSP90AA1, HSPA1A, HSPA1B, HSPA6, HSPB1, IER2, IER3, IGFBP2, IGFBP7, JUN, KLF6, LCN2, LDHA, LDHB, LGALS1, MT-ATP6, MT-ATP8, MT-ND4L, NFKBIA, NFKBIZ, PERP, PPP1R15A, RHOB, S100A1, SELENOW, SLPI, SPMIP6, TACSTD2, TPPP3, TUBA1B, WFDC2, ZC3H12A

Column: CAS-115-989-s002.xlsx-fibroblasts-Supplementary_Table_4_Differentially_expressed_genes_for_stromal_and_immune_cells_between_the_pre-_and_post-treatment_samples
Genes (33): ADH1B, ADIRF, APOD, B2M, C3, C7, CCN2, CFD, COL4A1, COL4A2, CXCL14, DPT, EGFL6, ELN, FBLN1, GSN, HLA-A, HLA-C, IFI27, IFI6, IFIT1, IGFBP5, ISG15, KLF4, MFAP4, MGP, MMP11, PDK4, SFRP2, SFRP4, SLPI, TIMP1, TXNIP

Column: CAS-115-989-s002.xlsx-endothelial_cells-endothelial_cell_DEGs
Genes (23): ANGPT2, APCDD1, APLN, APOLD1, CD36, CLDN5, COL4A1, CXCL2, EGR1, ESM1, FABP4, FSTL1, HAPLN1, IGFBP3, IGFBP4, KLF4, LAMA4, LITAF, MCAM, PDK4, SAT1, SPARC, TXNIP

Column: CAS-115-989-s002.xlsx-myeloid_cells-myeloid_cell_DEGs
Genes (32): APOBEC3A, ATF3, BAG3, CCL2, CCL20, CCL8, CCNL1, CXCL10, CXCL9, DNAJA4, DNAJB1, FOS, FOSB, HSP90AA1, HSP90AB1, HSPA1A, HSPA1B, HSPA6, HSPB1, HSPD1, HSPH1, IER2, IER5, IFIT1, IFITM1, JUN, KLF2, KLF6, MMP9, NR4A1, SPP1, TSPYL2

Column: CAS-115-989-s002.xlsx-B_plasma_cells-B_plasma_cell_DEGs
Genes (72): ADAM28, BANK1, BLK, BTG1, CCR7, CD37, CD52, CD69, CD74, CD83, CREM, CRIP1, CXCR4, DUSP5, FKBP11, FXYD5, GNG2, HLA-DMA, HLA-DPB1, HLA-DQA1, HLA-DQA2, HLA-DQB1, HLA-DRA, HLA-DRB1, HLA-DRB5, ITM2C, JCHAIN, LAPTM5, LRRFIP1, LY9, LYN, MARCKSL1, MT-CO3, MT-ND4, MYDGF, MZB1, NOP53, NR4A2, PRDX4, REL, RPL13, RPL21, RPL23A, RPL30, RPL32, RPL34, RPL37, RPL38, RPL39, RPLP2, RPS12, RPS18, RPS2, RPS21, RPS23, RPS27, RPS27A, RPS28, RPS3A, RPS6, SARAF, SEC11C, SLC2A3, SNX9, SPIB, SSR4, TAGLN2, TNFRSF13C, TSC22D3, TUBA1A, XBP1, ZFP36L1

Column: CAS-115-989-s002.xlsx-TNK_cells-T_NK_cell_DEGs
Genes (22): BST2, CCL3, CCR7, CTSC, CTSW, FOSB, GPR183, GZMA, GZMB, IFI27, IFI6, IL7R, ISG15, KRT86, LAG3, LGALS1, LMNA, LY6E, MX1, NKG7, PRF1, RPS26

Column: CAS-115-989-s004.xlsx-Sheet1-Supplementary_Table_5_List_of_10_differentially_expressed_genes_for_T_NK_subclusters
Genes (112): ANXA1, AQP3, AREG, ARID5A, BATF, BGLAP, CCL3, CCL3L1, CCL4, CCL4L2, CCL5, CCR6, CCR7, CCR8, CD200, CD69, CD8A, CD8B, CDKN1A, CORO1B, CST7, CTLA4, CTSW, CXCL13, DNAJB1, EGR1, FCER1G, FCGR3A, FGFBP2, FOS, FOSB, FOXP3, GEM, GNG4, GNLY, GPR183, GZMA, GZMH, GZMK, HLA-DRA, HLA-DRB1, HMGB2, HMGN2, HOPX, HSP90AA1, HSPA1A, HSPA1B, IFIT1, IFIT2, IFIT3, IFNG, IL2RA, IL7R, ISG15, ISG20, ITM2A, ITM2C, JUN, KLF3, KLRC1, KLRC2, KLRD1, KLRG1, KRT81, LAG3, LMNA, LYAR, MKI67, MT2A, MX1, MX2, MYADM, NKG7, NMB, NR3C1, NR4A1, PABPC1, PCLAF, PELI1, PLIN2, PRF1, RGCC, RGS2, RPL34, RPL37, RPL39, RPS21, RPS29, RRM2, RSAD2, SAT1, SELL, SPON2, STAT1, STMN1, SYNGR2, TBC1D4, TNF, TNFRSF18, TNFRSF4, TNFRSF9, TNFSF9, TUBA1B, TUBA4A, TUBB, TYMS, TYROBP, UBE2C, VCAM1, VIM, XCL1, ZNF683

Column: CAS-115-989-s003.xlsx-Sheet1-Supplementary_Table_6_List_of_20_differentially_expressed_genes_for_GSE165897_T_NK_subclusters
Genes (322): ABHD17A, AHNAK, AHSA1, AKNA, ANKRD12, ANKRD28, ANXA1, ANXA2, APMAP, APOBEC3C, APOBEC3G, AQP3, ARID4A, ASPM, ATF3, AURKB, BAG3, BATF, BIRC5, C12orf75, CACYBP, CARD16, CCL3, CCL4, CCL4L2, CCL5, CCR7, CCT4, CD24, CD27, CD3G, CD82, CD8A, CD8B, CD9, CDCA5, CDK2AP2, CDKN1A, CEBPB, CEBPD, CEMIP2, CHORDC1, CHPT1, CHST12, CKAP2L, CLIC3, CMC1, CNOT6L, CORO1B, CRIP1, CRTAM, CSRNP1, CST3, CST7, CTLA4, CTSW, CXCL13, CXCL8, CXCR3, CXCR6, DGKZ, DLGAP5, DNAJB1, DNAJB9, DNPH1, DPM1, DRAP1, DSTN, DUSP10, DUSP2, EEF1B2, EIF3E, EIF5A, EIF5B, EMP3, EPSTI1, ERN1, ETV7, FAM107B, FCER1G, FGFBP2, FKBP2, FKBP4, FKBP5, FOS, FOSB, FOXP1, FTH1, FXYD5, FYN, GABARAPL1, GADD45A, GADD45B, GADD45G, GGA2, GIMAP4, GLUL, GNLY, GPR183, GRAMD1B, GSTP1, GTSE1, GYG1, GYPC, GZMA, GZMB, GZMH, GZMK, GZMM, H1-10, HERC5, HERPUD1, HJURP, HLA-DMA, HLA-DPA1, HLA-DPB1, HLA-DQB1, HLA-DRA, HLA-DRB1, HLA-DRB5, HMGB2, HNRNPA2B1, HNRNPH1, HOPX, HSP90AA1, HSP90AB1, HSPA1A, HSPA1B, HSPA6, HSPB1, HSPD1, HSPE1, HSPH1, IER3, IFI27, IFI35, IFI44, IFI44L, IFIT1, IFIT2, IFIT3, IFITM3, IFNG, IFRD1, IL2RA, IL7R, IRF7, IRS2, ISG15, ITGA1, ITM2C, JAML, KDM6B, KIF2C, KIFC1, KLF2, KLF3, KLRB1, KLRC1, KLRD1, KLRG1, KRT17, KRT18, KRT19, KRT8, LAG3, LAYN, LDHA, LGALS3, LIMS1, LITAF, LMNA, LRRFIP1, LTB, LYAR, LYST, MACO1, MAFF, MAGEH1, MANF, MARCKSL1, MBOAT7, MCUB, METRNL, MFHAS1, MGAT4A, MGST3, MKI67, MRPL18, MX1, MYADM, MYBL2, MYC, MYLIP, MYO1F, NDUFB9, NEU1, NFKB2, NFKBIA, NINJ1, NKG7, NMB, NOP53, NPC2, NR3C1, NR4A2, NRBP1, OAS1, OAS3, OASL, OCIAD2, ODC1, PABPC1, PAG1, PARP9, PASK, PBX4, PDE4B, PER1, PERP, PHACTR2, PIK3R1, PIM1, PKMYT1, PLAAT4, PLEK, PLIN2, PLK3, PLSCR1, PMEPA1, PNP, PPP1R14B, PPP2R5C, PRDX1, PRF1, PSMB9, PTGER4, RBMS1, RBPJ, RGCC, RGS2, RNASET2, RNF125, RORA, RPL22, RPL34, RPL36A, RPL5, RPL9, RPS12, RPS3A, RRM2, RSAD2, RTKN2, RUNX3, S100A10, S100A11, SAMD3, SAMD9L, SELL, SERTAD1, SESN3, SH2D1A, SKA1, SLA2, SLC35A2, SLC7A5, SLF1, SLPI, SMARCA2, SNRPG, SOD2, SPC24, SRM, SRRT, STAM, STAT1, STAT4, STING1, SYAP1, SYTL3, TAGLN2, TBC1D4, TCP1, TGFB1, TIFA, TIGIT, TIMP1, TK1, TM4SF1, TNFAIP3, TNFAIP8, TNFRSF18, TNFRSF25, TNFRSF4, TNFRSF9, TNFSF10, TOB1, TPT1, TRAF3IP3, TRAT1, TROAP, TSPO, TTC39C, TUBA4A, TXNIP, TYMP, TYMS, TYROBP, UBE2C, UCP2, VIM, WFDC2, XAF1, XCL2, YARS1, YBX3, ZEB2, ZFAND2A, ZFP36, ZFP36L2, ZNF331
